Gene lists read by software from the paper's tables and supplementary files (Rummagene). Names were converted to human gene symbols, whatever the organism studied; row order is not kept.

Genes (6): PRDX4, PRDX1, PRDX5, PRDX6, PRDX2, PRDX3
Column: v1.xml-TABLE_1-PRDX_protein

Paper: PMC13716948
